Paper: PMC10833003
Source: Rummagene, which extracts columns of genes from supplementary tables. Genes are given as human symbols even where the study used another organism, and not in the table's order.

Column: fmolb-10-1340917.nxml-TABLE_2-Gene
Genes (25): ABO, ANXA4, COL6A3, CSK, CTSF, EMILIN3, FBLN5, GSTM4, HEBP1, LAYN, LDHA, MST1, NCF1, NRP1, NTN4, PAPPA, PARK7, PEX14, PGD, POSTN, PRDX1, RSPO3, SNUPN, TLR1, UROD

Column: fmolb-10-1340917.nxml-TABLE_3-Gene
Genes (6): CSK, CTSF, GDI2, PARK7, PEX14, SNUPN
